Paper: PMC8973872
Gene lists read by software from the paper's tables and supplementary files (Rummagene). Names were converted to human gene symbols, whatever the organism studied; row order is not kept.

Column: KBIE_13_2047496.nxml--Primer_human
Caption: by 6-methoxyflavone. These mRNA expression levels were consistent with the results of transcriptome sequencing (**Table 2**)  Core mRNA biomarker expression levels of transcriptome sequencingENSG00000145386ENSG00000110092ENSG00000105173ENSG00000123374ENSG00000105810ENSG00000124762
Genes (12): CDKN1A CCNA2 RB1 CDK4 CDK6 CCND1 CDK1 CDK2 CCNE1 TP53 CCNB1 CDKN2A

Column: KBIE_13_2047496.nxml--GeneName; KBIE_13_2047496.nxml--GeneID
Genes (6): CDK2 CCND1 CDKN1A CCNE1 CCNA2 CDK6
